Paper: PMC12478525
Gene lists read by software from the paper's tables and supplementary files (Rummagene). Names were converted to human gene symbols, whatever the organism studied; row order is not kept.

Column: NIHMS2110126-supplement-7.xlsx-Sheet1-Component_1; NIHMS2110126-supplement-7.xlsx-Sheet1-Component_2
Genes (19): SETDB1, DAXX, PPHLN1, TASOR, DNMT3B, DNMT3L, MORC2, KDM1A, UHRF2, HIRA, ATF7IP, ATRX, SETDB2, SUV39H1, SUV39H2, CTBP2, UHRF1, TRIM28, DNMT3A
